Paper: PMC12335166
Gene lists read by software from the paper's tables and supplementary files (Rummagene). Names were converted to human gene symbols, whatever the organism studied; row order is not kept.

Column: 13014_2025_Article_2709.nxml-Table_1-Gene_Symbol
Genes (5): CCN6, EPHA4, GCG, ITLN1, MS4A12

Column: 13014_2025_2709_MOESM2_ESM.docx-0-Correlated_Gene
Genes (196): ABCA5, ABCA8, ACVRL1, ADH1B, AHCYL2, AIFM3, AK1, ALPI, AMN, APOBR, AQP8, ARHGAP44, ATP10B, B3GALT1, B3GALT5, B3GNT6, B3GNT7, B4GALNT2, B4GALNT3, BCAS1, BCL10, BEST2, BTNL3, BTNL8, CA2, CA4, CA7, CAMK1D, CAPN13, CASP5, CCDC152, CCDC68, CCL28, CD177, CDHR5, CEACAM5, CEACAM7, CHP2, CHST5, CLCA4, CLDN8, CLIC5, CLMN, CLN3, CPEB2, DCAF11, DHRS9, DNAJC12, DPF3, DUOX2, DUOXA2, EFNA2, EGF, ENTPD5, ENTPD8, ESRRA, EVX2, FAM110C, FAM177B, FAM3D, FCGBP, FFAR4, FMO5, FOXD2, FUCA1, FXYD3, GALNTL6, GCG, GLDN, GNA11, GOLM1, GPA33, GPD1L, GPR15, GPR15LG, GPT, GUCA2A, GUCA2B, HHLA2, HK2, HOXD12, HOXD13, HRCT1, HSD11B2, HTR4, INSL5, IQCM, ITLN1, ITM2C, KIAA0513, KLF4, LDHD, LGALS3, LGALS9C, LPCAT4, LRRC19, LYPD8, MACIR, MADCAM1, MEP1A, MGLL, MIER3, MMP15, MMP28, MOGAT2, MS4A8, MTM1, MTMR8, MUC12, MUC2, MUC4, MYO1D, MYORG, NANS, NHERF4, NR3C2, NUDT16, NXPE1, NXPE4, PADI2, PAGR1, PAPPA2, PARM1, PCK1, PCK2, PDCD4, PDE6A, PIGR, PIK3CB, PKIB, PLA2G10, PLA2G2A, PLAC8, PLS1, PPP1R14C, PRIMA1, PRKAB1, PROB1, PYY, RBM47, RETREG1, RIPK3, SACK1F, SAMD13, SATB2, SCNN1B, SCNN1G, SELENOP, SEMA6D, SHD, SI, SIRT6, SLC16A9, SLC25A23, SLC26A2, SLC26A3, SLC28A2, SLC2A13, SLC30A10, SLC44A4, SLC4A4, SLC67A1, SLC9A2, SMIM32, SMPD3, SPATA24, SQOR, SRI, ST6GALNAC1, ST6GALNAC6, SULT1B1, TCEA3, TJP3, TMEM236, TMEM238L, TMEM54, TMEM72, TMIGD1, TMPRSS2, TOR1B, TRIM14, TRPC7, TRPM6, TSPAN1, TST, TTLL6, UGP2, UNC5D, USP38, USP53, VSIG2, VSTM2A, WSCD1, XDH, ZG16, ZNF57

Column: 13014_2025_2709_MOESM2_ESM.docx-1-Correlated_Gene
Genes (196): A1BG, AADACL2, ACAN, ADAM12, ADAMTS6, AFAP1, AHNAK2, ANKRD2, ANKRD34B, ANO1, ANO6, APBB2, APLN, AQP2, ARID5B, ARL3, ATP6V0A4, BRSK1, BTN1A1, CALHM3, CAMK1G, CARD6, CAVIN4, CCIN, CCND1, CD109, CD248, CD300E, CDH2, CDR2L, CELA2A, CFAP300, CFAP58, CGB7, CHD5, CHSY1, CLDN24, COL1A1, COXFA4L2, CPS1, CRABP2, CREG2, CSMD2, CTF1, CTIF, DCLK3, DEGS1, DLG4, DNAJB5, DRC11, DUSP14, DYNC2LI1, EBF2, EBF3, ECM1, ELFN2, ELOVL2, ELOVL5, ENPEP, FAM167A, FAM229B, FAM78B, FGF12, FKBP7, FMO1, FNDC4, FOXC1, GALNT15, GCKR, GGCX, GJC1, GREB1, GRIP2, GSC, GSTT2B, HABP2, HAUS1, HECW2, HMGB4, HOATZ, HSPG2, HTR2A, IGSF21, IL1A, IL1RAP, IQUB, ITGAV, ITGB8, JCAD, KCNB2, KDM4E, KIF26B, KLK2, KLK5, KRT81, KRTAP3-1, LAMB4, LCA5, LDLRAD2, LIPN, LOXL2, LRP2, LZTS1, MAGEL2, MAP2, MAP4K4, MIB1, MMP16, MMP19, MSANTD3, MSH6, MUCL3, MYADM, MYL4, MYOG, NECTIN2, NRCAM, NTF4, OBP2A, OPRK1, OR2A42, OR51Q1, OR52H1, P3H1, P4HA3, PABPC5, PANX1, PCDHB4, PCDHB6, PCDHGA3, PDGFB, PEG3, PFKFB3, PINLYP, PLAAT5, PLOD1, PLPP7, PODNL1, PPFIBP1, PRG4, PTPN14, RAB7B, RASIP1, RFX8, RHOBTB2, RNF175, RNF182, RTL1, RTL5, RXFP1, SERPINB2, SERTM1, SFTA2, SH3PXD2B, SH3RF3, SHANK1, SHC4, SHISA4, SHOX2, SLC1A2, SLC26A9, SLC39A6, SLC45A1, SLIT3, SMARCA1, SNAP25, SRGAP2, SRGAP2B, STARD8, SYNGR4, SYPL2, SYT3, TCHH, TENM3, TLCD5, TMEM121B, TMEM237, TMEM278, TMEM45A, TNFRSF12A, TPBGL, TRNP1, TWIST1, UCHL1, VGLL3, VTCN1, WNK3, WNT2, ZFHX4, ZFP57, ZNF236, ZNF618, ZNF667, ZNF697, ZNF732, ZYX
